Source: Rummagene, which extracts columns of genes from supplementary tables. Genes are given as human symbols even where the study used another organism, and not in the table's order.

Genes (22): ANKEF1, NOTCH1, GRM2, LCK, KMT2D, EBP, DAAM2, FCRL3, BACE2, MTOR, KIF1B, RHOV, ALOX15, COL7A1, ME1, TAS2R30, PLET1, XPO1, FLT4, FARSA, KRAS, MAGEA4
Column: humu0036-0118.nxml--Gene
Caption: We validated 2**3**  Validated Exonic Single Nucleotide Variants and Insertion–Deletions in Whole Genome Sequenced ALL PatientsTTC30BGRM2TAS2R30KIF1BMTORLCKCOL7A1FLT4DAAM2ME1NOTCH1RHOVALOX15FARSAKRASANKEF1BACE2MAGEA4EBPFCRL3XPO1PLET1KMT2D

Paper: PMC4309499
